Paper: PMC4940582
Gene lists read by software from the paper's tables and supplementary files (Rummagene). Names were converted to human gene symbols, whatever the organism studied; row order is not kept.

Column: MI2016-9631510.nxml--Gene_symbol
Caption: Biosystems, CA, USA following our published procedures [7]. The primer sequences were summarized in **Table 3**  Human primers used for real-time quantitative PCRIL-29IL-28RaIL-1βIL-6IL-8MMP-1MMP-2MMP-3MMP-13TIMP-1GAPDH
Genes (8): GAPDH IFNL1 IL1B IL6 MMP13 MMP2 MMP3 TIMP1
